Paper: PMC11509723
Gene lists read by software from the paper's tables and supplementary files (Rummagene). Names were converted to human gene symbols, whatever the organism studied; row order is not kept.

Column: materials-17-05069.nxml-Table_5-Designation; materials-17-05069.nxml-Table_8-Designation
Genes (5): CST1, CST2, CST3, TGFBI, TMEM63C
